Paper: PMC8389935
Gene lists read by software from the paper's tables and supplementary files (Rummagene). Names were converted to human gene symbols, whatever the organism studied; row order is not kept.

Column: medi-100-e27011.nxml--Gene
Caption: a mass on the left thigh that had been gradually increasing in size for **1**  The results of whole exome sequencingKITNF2PDGFRAKDRCDKN2AMAXRPS6KA4
Genes (7): PDGFRA MAX CDKN2A KDR NF2 KIT RPS6KA4
